Paper: PMC10313938
Source: Rummagene, which extracts columns of genes from supplementary tables. Genes are given as human symbols even where the study used another organism, and not in the table's order.

Column: mmc5.xlsx-SmallVariation-Table_S4_List_of_exonic_mutations_in_tumor_tissues_of_the_LUADs_for_scRNA-seq_analysis_related_to_Figure_1
Caption: mutations/Mb, p = 0.08 than smoker ones in this study (Figures 1B and 7C; **Table S4**)  Table S4. List of exonic mutations in tumor tissues of the LUADs for scRNA-seq analysis, related to Figure 1
Genes (77): HRAS, NTRK3, TUBB3, NCOR1, NRAS, CYLD, LRP1B, RB1, CCND2, MPL, TMPRSS2, ASTN1, EGFR, CDKN2A, CSMD3, OR6F1, BRCA1, SMARCA4, ATM, CTNNB1, PPP2R1A, JAK1, PMS1, KRAS, TNN, CUL3, DOT1L, AR, IDH1, TSHR, ARID2, ACIN1, IDH2, TP53BP1, EPHB2, FAT1, SMO, GRIN2A, DNMT3B, PIK3R2, NOTCH2, CTNNA2, ERBB2, HDAC4, ATR, TP53, POM121L12, PARP1, SDHB, MET, ARID1B, PIK3C2B, ETV6, SETBP1, KAT6B, KEAP1, GRB7, PRKAA1, NRG1, TGFBR2, BRCA2, AFF3, DICER1, PIK3CG, FLT4, RBM10, DAXX, GNAQ, EPHB6, APC, FANCM, POLD1, STAG2, HNF1A, ALK, SOCS1, FGFR3

Column: mmc5.xlsx-CNV-Table_S4_List_of_exonic_mutations_in_tumor_tissues_of_the_LUADs_for_scRNA-seq_analysis_related_to_Figure_1
Caption: mutations/Mb, p = 0.08 than smoker ones in this study (Figures 1B and 7C; **Table S4**)  Table S4. List of exonic mutations in tumor tissues of the LUADs for scRNA-seq analysis, related to Figure 1
Genes (27): IKZF1, MYC, VEGFA, CCND3, CDKN1B, CDK4, SDHA, FOXA1, EXT1, NPM1, JUN, PIK3R1, B2M, RECQL4, RUNX1, MLH3, BCL2L1, MAF, DAXX, MAX, EGFR, RAD51B, NKX2-1, NFKBIA, MCL1, CDKN2C, DICER1

Column: mmc5.xlsx-SV-Unnamed_3
Caption: mutations/Mb, p = 0.08 than smoker ones in this study (Figures 1B and 7C; **Table S4**)  Table S4. List of exonic mutations in tumor tissues of the LUADs for scRNA-seq analysis, related to Figure 1
Genes (14): CDK11B, ZBTB3, EXT1, GOPC, SLC17A6, MET, NTRK1, PTCH2, ETV6, FEZF2, POLR2G, FBXO40, TAOK1, IDH2

Column: mmc5.xlsx-SV-Unnamed_6
Caption: mutations/Mb, p = 0.08 than smoker ones in this study (Figures 1B and 7C; **Table S4**)  Table S4. List of exonic mutations in tumor tissues of the LUADs for scRNA-seq analysis, related to Figure 1
Genes (16): NTRK3, SETD2, MET, EPB41, FLT4, ROS1, PDE8A, RSPO1, ZFP64, TMEM64, ZSWIM5, HCLS1, ERBB2, FANCF, PRDM16, NTRK1

Column: mmc8.xlsx-Sheet1-Unnamed_1
Caption: and carcinogenesis.28 Using the established AT2 marker genes, including SFTPB, SFTPC, SFTPD, and SFTA3 (**Table S7**)  Table S7. Marker genes associated with specific signatures, related to Figures 2, 4, and S4
Genes (38): CCND2, B2M, CD1C, CCL4, VEGFA, HLA-DOA, PDGFA, TNFSF12, FGFR1, CCL18, NKX2-1, HLA-DRB5, CTSA, IL4, LAMP1, HLA-DQA2, E2F3, PSME2, HLA-B, IDO1, MMP19, S100A9, CD86, C1QA, HLA-DRA, TGFB1, IL12B, TNF, SFTPC, HLA-DMA, MSR1, F13A1, TNFAIP6, JAG1, MRC1, IFNG, CCL5, HLA-DPB1

Column: mmc8.xlsx-Sheet1-Unnamed_2
Genes (36): TNFSF8, VEGFB, EDN1, TGFB2, JAG2, IRF5, TYMP, CCNE1, FOXA2, SFTPD, IL10, S100A8, APOE, IL12A, CTSB, PTK2, CCL22, HLA-DQB1, CCL13, CD163, HLA-C, TNF, HLA-DRB1, ABCA3, HLA-DQA1, KYNU, TAP1, CIITA, HLA-E, MMP9, HLA-DPA1, CXCL9, HLA-DMB, FYN, FCN1, FN1

Column: mmc8.xlsx-Sheet1-Unnamed_3
Genes (35): VCAN, HLA-DRA, EZH2, IL18, IL13, IRF4, HLA-DRB5, CCL24, VAV2, CTSS, CD163, SPP1, VEGFC, HEY1, IRF1, CD44, MERTK, TGFB3, CCL20, SCGB3A1, CLEC7A, CCR7, HLA-DMA, HLA-F, HLA-DOA, CTSC, HLA-DQA2, CD276, HLA-DPB1, CXCL10, SELENOP, IL1B, TAPBP, NAPSA, MMP9

Column: mmc8.xlsx-Sheet1-Unnamed_4
Genes (29): WNT7B, HLA-A, FGF18, HLA-DQA1, HLA-DRB1, STC1, CCL17, MMP14, PDIA3, CXCR4, HLA-DMB, VCAN, EGF, CD14, ITGAV, CD40, CTSD, IFNA1, HLA-DQB1, CD36, NOTCH1, HLA-DPA1, IL6, SFTPB, CCL2, LYVE1, VTCN1, CXCL11, C1QB
